Paper: PMC11789458
Source: Rummagene, which extracts columns of genes from supplementary tables. Genes are given as human symbols even where the study used another organism, and not in the table's order.

Column: IJC-156-1457-s003.pdf-3-Gene
Genes (17): BACH1, CRYZ, CUL3, GSTA2, HMOX1, HMOX2, JUN, KEAP1, MAFF, MAFG, MAFK, MDM2, NEDD8, NFE2L2, NQO1, PRKCA, RBX1
